Paper: PMC13606636
Source: Rummagene, which extracts columns of genes from supplementary tables. Genes are given as human symbols even where the study used another organism, and not in the table's order.

Column: v1.xml-Table_1-Gene_Symbol
Genes (28): ABI1 ACTB ATP7B BRK1 CAPZA1 CAPZB CD2AP CDKN2A CYFIP1 DLAT DLD DSTN FDX1 FLNB GLS INF2 LIAS LIPT1 MTF1 MYH9 NCKAP1 PDHA1 PDHB RAC1 SLC31A1 SLC31A2 SLC7A11 WASF2
